Gene lists read by software from the paper's tables and supplementary files (Rummagene). Names were converted to human gene symbols, whatever the organism studied; row order is not kept.

Genes (16): RIT1, NRAS, RRAS, BRAF, HRAS, MAP2K1, RIT2, SHOC2, MAP3K8, SPRED1, SPRED2, NF1, SOS1, PTPN11, RAF1, KRAS
Column: fnmol-12-00121.nxml--Gene_mutations
Caption: members of Ras subfamily and their related possible interacting proteins are listed in the **Table 2**  Interacting proteins related to Small GTPases (Ras family)NGFRIT1TECRNTRK1POU4F1B-Rafp38 MAPKMK2HSP27AktRGL3mTORTSC complexPLD1GAPDHFKBP38RASSF1NIXLC3SynteninCADPERKBACE1

Genes (14): PLD1, EIF2AK3, POU4F1, BNIP3L, BACE1, RASSF1, NGF, CAD, RGL3, GAPDH, NTRK1, RIT1, FKBP8, TECR
Column: fnmol-12-00121.nxml--Interacting_proteins

Genes (123): RAB20, RND2, RAB25, RAB3B, SRPRB, RAB11B, RAB10, RAB14, RAB27A, GEM, RAB23, CDC42, RAB6B, RAP1A, RALB, ARL14, RABL3, RAB19, ARL4A, RIT1, ARL11, RRAD, RAB2B, RAP2B, RAB43, RAB30, RAB6A, RHOU, RHEB, RND3, RAB5B, ARL15, RAB2A, RHOQ, RAB34, RAB28, ARL5A, ARF6, RALA, RAC3, RIT2, RAB7B, RHOA, RAB1B, IFT27, RAB11A, RAB1A, RAB36, SAR1B, RAB39A, RAB27B, ARL1, RAB3A, RAB39B, RAB12, ARL3, RHOG, ARL6, ARF1, RHOJ, RHOD, RAN, RAB33A, RAB40C, RASD1, RAB26, ARL4D, RERG, RAB9B, RAB5C, RRAS, RAC2, RAB38, ARF5, RAB13, ARL9, REM2, RHOV, ARL2, RAB33B, ARL8B, RHOH, RAB8B, RAB17, RAB4B, RAB7A, RHOT1, ARL4C, RAB4A, RAB15, ARL5B, SAR1A, ARL10, RAB3D, RAP2C, ARL16, RAB3C, RHOB, RAB40A, RAB22A, RAB18, REM1, RAP2A, RAP1B, ARF4, RAB9A, RHOF, RAB32, RAB6C, RAC1, RAB24, RND1, RERGL, RAB8A, RAB5A, RHOT2, ARF3, RASEF, RAB29, RAB35, RHOC, IFT22, ARL8A
Column: Table_1.xlsx-Sheet1-RAB21
Caption: To date, 167 small GTPases have been identified in humans (**Supplementary Table S1**)  G-domin regions of 167 small GTPases found in humans  Click here for additional data file

Paper: PMC6555388
